Source: Rummagene, which extracts columns of genes from supplementary tables. Genes are given as human symbols even where the study used another organism, and not in the table's order.

Genes (30): STAT5A, CCR7, KIR2DL3, KIR3DL3, IRF5, STAT5B, HLA-DPA1, STAT1, STAT6, HLA-DQB1, CD8B, KIR3DL1, MS4A4A, CTLA4, IL17A, CD79A, KIR2DL4, CD68, CD2, IL10, VSIG4, GZMA, CD3E, KIR3DL2, STAT4, TIGIT, IL21, HLA-DRA, CCR8, IL13
Column: medscimonit-27-e927977.nxml--Description
Caption: macrophages (TAMs), M1 and M2 macrophages, DCs, natural killer cells, T cells, and neutrophils (**Table 2**)  Correlation between C3AR1 and immune markers in STAD by TIMER and GEPIA databaserCD8+T CellCD8BB CellCD79AMonocyteCD115(CSF1R)TAMsCD68IL10M1 macrophageIRF5COX2(PTGS2)M2 macrophageVSIG4MS4A4ADendritic CellsHLA-DQB1HLA-DRAHLA-DPA1BDCA-1(CD1C)BDCA-4(NRP1)CD11c (ITGAX)NK CellsKIR2DL3KIR2DL4KIR3DL1KIR3DL2KIR3DL3KID2DS4T Cell (general)CD3ECD2Th1STAT4STAT1IFN-γ (IFNG)TNF-α (TNF)Th2STAT6STAT5AIL13TfhIL21Th17IL17ATreg cellsCCR8STAT5BTGF-βNeutrophilsCD11bCCR7Exhaustion T cellsTIGITGZMALAG-3CTLA4PD-1 (PDCD1)

Paper: PMC7871482
